Paper: PMC13790001
Gene lists read by software from the paper's tables and supplementary files (Rummagene). Names were converted to human gene symbols, whatever the organism studied; row order is not kept.

Column: Table_1.xlsx-S1B_Gene_audit-human_gene_symbol; Table_1.xlsx-S1B_Gene_audit-hgnc_id; Table_1.xlsx-S1B_Gene_audit-human_ensembl_gene_id
Genes (81): MX1, ABCA1, LGALS3, C4B, SALL1, C1QA, CHI3L1, GPNMB, CTSD, IFI44L, CCL2, TUBB, SNAP25, CST7, HLA-DRA, HLA-DPA1, LPL, SYN1, C1QB, PDGFRB, HLA-DPB1, GRIN1, TYROBP, IFIT1, CTSB, IRF7, PECAM1, AIF1, CSF1R, MKI67, AXL, TMEM119, HEXB, RBFOX3, C4A, LCN2, SPP1, IL1B, DLG4, C1QC, SERPINA3, SLC17A7, VWF, HLA-DRB1, OAS1, NLRP3, B2M, APOE, GAD1, CIITA, LIPA, CXCL10, ISG15, CD74, CDK1, PCNA, CDC20, SYT1, HLA-DQA1, VIM, P2RY12, KDR, STAT1, RGS5, TOP2A, ITGAX, GPR34, GFAP, CLDN5, FABP5, STMN1, TNF, NPTX2, IFIT3, MAP2, TREM2, IFIT2, NFKBIA, CX3CR1, SIGLEC10, C3
